Paper: PMC9748256 (part 2 of 3)
Source: Rummagene, which extracts columns of genes from supplementary tables. Genes are given as human symbols even where the study used another organism, and not in the table's order.

Column: mmc4.xlsx-clinvar_20201219-genename
Caption: in ClinVar after December 2019. This is referred to as the ClinVar 2020 set (**Data S3**)  Data S3. ClinVar 2020 data set
Genes (2172): ITGA7, TEX14, B3GALT6, MED13L, CSNK2A1, DGAT1, MYMK, HCCS, TBX4, RARS2, APOB, ABL1, EDNRB, HADHB, HIVEP2, SYNE1, DNMT3B, STIL, ALDH3A2, XPC, TMPRSS15, TTR, BBS2, KIAA1549, MPIG6B, CHAMP1, TEK, DCHS1, CHM, MAP3K7, EIF2AK3, TGM6, MYH14, EFTUD2, COG8, RFT1, MCC, DCX, C1QTNF5, MAP2K2, SH3BP2, AARS2, STRA6, BMPR2, ALK, LHX4, RAG2, VRK1, KCNQ3, GLDN, HNMT, MUTYH, RNF135, SMS, ZNF469, KCNA5, HEXA, HELLS, PRKN, OFD1, RBFOX1, MBD5, TGFBI, PREPL, DVL1, SERAC1, HPSE2, ST14, MYOD1, KIF11, CHRNA4, KCNQ4, RBM28, HPS1, SIN3A, ITGA6, ALS2, ANOS1, WAS, NEXN, LRBA, SHOC2, DNAJC21, SPRTN, ACY1, TRPC6, MEF2A, ERBB4, RNASEH2A, F5, DLC1, KIF7, SLC25A46, CETP, CAPN1, PTCH2, DCLRE1C, SLC35C1, SPAST, TANGO2, DCPS, MECP2, LARS2, TAF2, NEB, NMNAT1, IFT74, FOXP2, GDF6, LTBP4, PTPRQ, MMP14, BCORL1, SLC22A5, FANCB, SIX1, MSN, DHCR24, FXN, AP3B2, DYSF, KIAA0586, ARID1A, EIF2B2, MACF1, KLF11, TWIST1, TFAP2A, GSDME, DOK7, SIPA1L3, PROM1, GRID2, TRPV6, POLA1, TNXB, ORAI1, PDGFRB, CPT2, EFL1, TK2, LGI1, MTHFR, GFAP, TTPA, GBE1, ZBTB20, MRPS16, SETBP1, CP, TRPM6, PTEN, DYRK1B, YAP1, MTM1, INPP5E, PSTPIP1, LHCGR, CCND2, KCNJ5, TCIRG1, CPS1, MC4R, YARS1, TELO2, PSEN2, FTCD, TRPM4, ABCA13, STAG2, FOXP1, ARMC5, MAST1, RBM20, FERMT3, SCO1, STRADA, REPS1, MYD88, SP7, SMAD4, ANG, SCO2, MESP2, IQCE, PDE6A, BAG3, REST, FLI1, WHRN, ARHGAP31, PYGM, SH3PXD2B, PRKD1, TARDBP, TOE1, NPRL3, RYR2, TSEN34, RPS6KA3, MEGF10, SMC3, THRB, GATA1, GJC2, TNFRSF4, TP53, CSF1R, ZFPM2, CACNA1S, MYH6, CDC45, CANT1, ACAN, TSPEAR, PLP1, VPS13A, RTEL1, POMGNT1, FRAS1, IFT43, TUBB4A, TNFRSF13B, NR0B1, RAI1, GNAT2, IDUA, KIF22, NDUFS1, VPS11, EYS, ACVRL1, ANTXR1, KCNQ2, ANKRD11, NF2, UBIAD1, GPC3, NR3C2, SF3B4, MAG, SLC12A6, CARD11, FLVCR1, SECISBP2, KCTD17, NPHS2, NARS2, BRPF1, MAMLD1, USB1, MFN2, PMS2, ALG13, SLC2A1, ATP1A3, FANCL, TGFB1, CHD7, DNAH8, KCNH2, RAB27A, LAMC2, CACNA1G, INS-IGF2, BTK, APOA1, EFEMP1, RBM10, NKX2-6, CIT, DNAI1, CACNA1B, COL17A1, PIGV, PPM1D, SLC19A2, ABCG5, AP4M1, CEP250, ACAD9, GLE1, SQSTM1, SOX11, THAP1, WAC, KRT4, MFAP5, SERPINI1, TIMMDC1, DST, MAGT1, EOGT, FSHR, CFAP69, RPGRIP1L, CHRNE, POMT1, BRF1, GAA, PPT1, PDGFRA, AFG2A, ILDR1, TINF2, SHOX, RBCK1, PHKA2, SLC39A4, PRLR, SLC6A8, BMP15, VPS13B, FPGT-TNNI3K, RFXANK, BCKDHB, IFNGR1, KRT6A, SFTPC, GPNMB, COL11A1, SP110, P4HTM, TTBK2, PLCD1, COQ9, HYAL1, NME8, SLC6A2, DNAAF5, CYP2R1, AARS1, IFT122, TARS1, FBN2, SLC25A26, AP2M1, WT1, CDK5RAP2, COL4A2, ITGB2, MSTN, RP1, UBA1, RSPH1, ARHGEF10, PET100, RNASEH1, NF1, TPK1, ANKRD26, SLC17A9, MED12, TCF3, OAT, KIF21A, POLG, ERCC1, SOX2, MORC2, TENM4, MCM4, OSMR, TONSL, GLDC, BDP1, SGCE, SPG7, CUL3, ACADVL, IVD, EVC, ABCB6, TULP1, VPS37A, CLPB, TEX11, SOX5, ATP8B1, CEP290, PDE4D, IRF6, USH2A, TTC8, DLL4, F11, GRN, SLC24A1, GRK1, ERMARD, TUBGCP6, NEK1, INSR, DHDDS, PLD1, CIDEC, SBDS, TMEM231, ASXL1, DEPDC5, FANCF, FLNB, G6PC3, DVL3, ASH1L, CERS1, ADAMTS10, ABHD12, KY, PPP2R5D, LMNB2, BMPR1A, CACNA1D, ALDH6A1, RHOBTB2, MOCOS, WNT10A, ERCC8, PDE10A, TBX5, ALDH7A1, MSR1, ETFB, CASP14, WRN, HARS1, LOX, CDON, SOS2, CTSK, MMP21, PYROXD1, XPA, CLIC5, HECW2, PRKCSH, OBSL1, AAGAB, ASS1, UQCC2, COL9A3, SMARCA2, SLC35A2, IGSF3, CREBBP, CHEK2, LRMDA, CAPN3, PAK3, NUP205, NEFL, AMER1, PITX2, MMUT, HSPA9, KRT13, DEAF1, ELN, ADGRG1, NKX3-2, HK1, PKD2, KCNN4, STX1B, GALC, DNM2, SCN2A, MTOR, PURA, FOXP3, STAMBP, LIFR, KMT2A, IL2RA, NOBOX, EIF2B5, ZFYVE26, PDXK, GUCY2D, PHF6, PRKAG2, GRIN2A, DNAJB6, OGT, RPL10, BBS4, DEGS1, SKIC2, EEF2, PRCD, ANK1, ALG6, TMPRSS6, CCDC174, TAPT1, SON, PIK3R2, AGTPBP1, SETD2, WNT1, SERPINB6, SLC12A3, CDH1, COG7, POMK, WNT2B, EXPH5, DKC1, PRPF8, GJB6, KCNC1, MET, SPTBN2, CEACAM16, CC2D2A, COL1A1, SERPINF1, ZNF462, ZNF687, GSN, LPL, NKX2-1, SETX, FYCO1, CTPS1, CHRND, ENG, PANK2, HYLS1, CDSN, SLC35A1, KRT25, PEX1, GLI1, GABRB2, GATA2, COL5A1, ADAMTS13, ATP2C1, DACT1, GLRA1, ANKS6, SYCP3, DNAAF11, MEN1, OTOGL, SLC36A2, IGHMBP2, FAT4, TCN2, MCCC1, RET, CLCN2, KCNV2, CNGB1, OPLAH, EPHB4, GABRB1, GPHN, MYH2, VCAN, UBE3A, LONP1, ASXL2, PLEKHG5, MED17, P3H1, HPS6, THOC2, MCM8, CACNB2, CBL, LINS1, CASP10, VPS45, AP5Z1, ADSS1, MYRF, SAA1, ATM, TCOF1, CERT1, CHD2, CHD8, KDM6A, COL4A5, CYB5A, PLCB1, LAMA3, MYH11, MYH7, KIF26B, UFSP2, TNNT3, MUSK, BRAT1, GLMN, PITX1, SPTAN1, XYLT1, PRICKLE1, IARS2, ACOX2, LDLR, SCN3A, GREB1L, AGTR1, RERE, SLC1A4, PRODH, CENPE, TP63, IFITM5, NBN, UGDH, PTHLH, TH, FBLN5, GUF1, PUS3, CYP4F22, KCNH1, TRIP13, SOST, AHR, HOXA13, HLCS, FGFR2, HMGCS2, AVP, HNF1B, GFI1, SCN1B, PACS1, ZFHX3, PDE6C, MFSD8, MAP2K1, DRC1, ADSL, LRPPRC, CFD, COL4A4, PPA2, WDR35, PRPH2, FREM2, GJA3, KIZ, CFAP44, GPR179, NFE2L2, HNRNPA2B1, EXT2, HPS3, RARB, CHSY1, PDE3A, CD151, PCLO, GCK, SKI, BRIP1, ITGA8, NAGLU, FAN1, ARHGEF9, PROKR2, IL2RG, TRAPPC9, TSPAN12, KAT6A, MECOM, NDUFV1, F12, TRIOBP, CBX2, TRNT1, JPH2, MAP1B, MYL3, CAT, COG1, SLITRK6, VKORC1, GNAT1, PMP22, AFF4, CARD14, ECEL1, CEP78, TBL1XR1, CNNM2, CCDC78, SLIT2, AFG3L2, MYBPC1, SCN4B, TNFAIP3, PORCN, LIPE, MBTPS1, ACTG1, KRT5, LDB3, FGFR1, RMND1, DOCK7, SLC24A5, SLC13A5, FBXO7, IKZF1, HGD, MCM9, PALB2, SLC9A1, ADPRS, CYP11B2, RFWD3, AGPS, SFXN4, ASPNAT, CPT1C, TMEM70, HPS4, GATAD2B, HNRNPH2, CHKB, ECHS1, CRB1, STRC, PIK3CA, ACVR1, C19orf12, CSF3R, CUX1, ARL13B, SNIP1, RSPH3, KDM5C, SLC34A2, MSTO1, SOX4, FLCN, ALMS1, LRIT3, TP53RK, KIF5A, LIG4, PLS3, FOXC1, ERCC6, GALNS, POLR2A, LIMS2, AGXT, LAMP2, SLC26A1, ABCB4, LRP4, TMEM127, CRTAP, SPTLC1, NAGS, AVPR2, DIAPH1, KMT2D, CEP152, KLHL40, ZFHX2, PRKG1, ASB10, AUTS2, XDH, STXBP2, GDAP1, COL10A1, ITGA3, LAMB2, COL1A2, STAT1, DNAJB2, SMARCA4, HSPG2, PGM3, MAP3K1, RIN2, UNC80, MAGED2, ESR1, MITF, PEX13, CTC1, SMPD4, ATP6AP1, KCNJ11, DNA2, DNMT1, PPP3CA, IQCB1, XYLT2, TRPS1, ZNF292, KCNT1, STAR, SMN1, NSD1, PMPCA, EDN3, DNAH5, PCDH15, FLG, CAV3, NPHS1, ABCA2, PITPNM3, CEP135, TYROBP, INPP5K, KIF1A, HMCN1, AKT3, GJB2, TGFBR2, NEFH, ZNF711, SOS1, SOBP, SLC1A3, SPTLC2, BCS1L, FLT3, FGB, OSBPL2, RRM2B, BRAF, PAX8, ABCC9, SPEG, KRT8, NDUFS7, CSF2RB, ASPM, DNAH11, SLC16A2, EED, RIPK4, SRCAP, ASCC1, ROGDI, PRKAR1A, CEBPE, CPOX, STAT3, SMARCC2, SGCA, GLI3, FOXF1, LARS1, SAMHD1, WDFY3, GJB3, MYO7A, CPAP, NFKB1, ACTN1, EFNB1, TIMM8A, ADK, GNRHR, SCARF2, MAX, CPAMD8, CPT1A, SERPINH1, MRE11, STAT2, TNNI3, FAM20C, TRAF7, TREX1, RBFOX3, POGZ, DDHD2, FAM111A, NEUROD1, FGD1, SRP72, DBH, RPIA, ADAMTS2, MKRN3, DOCK6, RANBP2, PTPRF, ZMIZ1, GABRA5, ITGB3, NAXD, TENM3, CA5A, KANSL1, EDARADD, BFSP2, RIMS1, KCND3, EPHA2, ABCA12, PRG4, TBX18, PROS1, RORC, ANO10, KCNA2, SRD5A2, ATRX, FBXL4, GLA, DCC, SLC44A4, LRSAM1, CLDN16, NDUFAF5, TACO1, SMAD6, KARS1, CIITA, FANCE, KCNK9, PKD1, AGL, TUBB8, APC2, DNAAF3, SLC40A1, GRIN2B, ALPL, TECPR2, FUCA1, DSPP, PLK4, SOX9, SOX10, KRIT1, TF, CASQ2, TERT, KIDINS220, PAX9, BBS10, MME, SLC6A1, TMEM67, KPTN, YME1L1, RAD21, ZEB2, CDKN1C, DLD, FASTKD2, TREM2, TYRP1, ACBD5, MSX2, CSRP3, TYMP, BLOC1S3, BMP1, VWF, NIPBL, ITGB4, RS1, KBTBD13, SPG11, STEAP3, TNPO3, CUL4B, TLK2, AICDA, CTNND1, ASAH1, NDUFAF1, ZBTB18, PIGN, MYO3A, SCN8A, CDH23, HPS5, EPOR, SHROOM4, GJA8, AMH, SUCLA2, G6PD, JAK2, KLHL24, FANCG, SATB2, PTDSS1, CFAP43, FTO, EPB41L1, FRMPD4, ZC4H2, ZMYND11, NPRL2, GLI2, TOR1AIP1, FAM161A, HNRNPA1, PIGW, GBA1, ASPA, DPYS, FLNA, NDE1, PCNA, UBR1, MSX1, C1QC, LAMB1, RTN2, B3GLCT, TRMT10C, PLA2G6, COL11A2, NPR2, MAN1B1, NR2E3, MAFB, FANCI, SNAP25, XRCC1, NLRP12, AMT, GFM1, HADHA, PLG, FOLR1, CD79A, IL10RB, ABCD4, FA2H, AHDC1, ROS1, IMPG2, CLCN4, PKLR, IGFALS, GLIS3, GFER, MAN2B1, EXT1, B9D1, TGM5, HNRNPK, PGAP1, DNAJC5, COQ7, NEK9, ATL1, ZNF423, C5, PHGDH, CTDP1, ALDH18A1, FREM1, STN1, HYCC1, PLCB4, MICALL2, CEP55, SCN4A, WWOX, NFIB, VWA3B, ARHGEF18, PUF60, IFT172, ENAM, ENO3, MIP, SLC5A7, KCNA1, PRICKLE2, DENND5A, ZIC1, GNAS, LRP6, PDP1, DNAJC6, KRT74, GNPTAB, COG2, OBSCN, GAMT, RAC2, SLC6A3, MAF, CLRN1, SERPING1, H6PD, PDHA1, HRAS, TPP2, NFKBIA, KIF1C, PAX1, SEMA4A, FANCM, CLPP, KRT16, CDK13, TDRD9, P2RX2, NFIX, TBX1, FANCA, CFAP410, PEX6, CEP63, GDF3, MAPKBP1, ZNF407, AHCY, OPA1, COQ2, LCA5, F8, LAMA1, TRPV3, GPT2, RNF168, NR3C1, ACSF3, FOXN1, RIT1, ATP2A2, IGLL1, POU3F4, FN1, TBCD, SYNE4, DUOXA2, BICD2, DLL3, DBT, KMT2E, PTS, SLC45A2, CTNNA1, ANK3, ERCC2, GALT, MAPK8IP3, DSCAM, CA4, LARGE1, LAMB3, MOCS1, ADAM22, TNFRSF1A, PRNP, COL9A1, ARG1, KMT2B, TNC, GYS2, GALNT3, POU6F2, HES7, ACTA2, POLD1, PCARE, PLEC, EPHB2, TCF20, FASLG, GNPTG, CYP19A1, ABCD1, GABRA1, PIGQ, FOXG1, OTOG, CLN8, RAD51C, SLC5A1, ADAM9, CYP4V2, RHBDF2, SCN1A, CLN5, PAH, ALX4, HTR1A, PNPLA8, ZDHHC9, HDAC6, LAMC3, UROS, KCNQ5, ECE1, ZMYND10, CAPN5, PRF1, SDHD, CNGB3, PC, STXBP1, PLAA, DHTKD1, PRR12, GUSB, SBF1, CUL7, STK11, STUB1, TBX2, TPP1, EGF, WARS2, ST3GAL5, MPI, MEF2C, CD2AP, RAG1, CACNA1H, ATAD3A, DYRK1A, CYP24A1, PNP, RGR, ABCC6, MASP1, SGCG, CD55, MLH3, POMGNT2, NAA15, GRIA3, NEUROD2, FADD, SHANK2, DOCK2, BARD1, TCF4, SURF1, MYLK, GATA3, JAK3, PHYH, NTRK2, PNPT1, ADAMTS17, APC, WDR73, HSF4, CEBPA, PDGFB, ADNP, ATP6V1B2, IFT140, LYST, ABCC8, SEC24D, ATP6V0A4, ATP7A, ACOX1, ZNF335, WASHC5, KRT14, NOL3, PIK3CD, SLC19A3, CREB3L1, GABRB3, SMARCAL1, STS, GJB4, ARID1B, SYNJ1, ADAR, PRPF31, CDHR1, GAL, RNASEH2B, CAMTA1, CNGA1, LRRK2, GUCY2C, PLA2G4A, KDR, EEF1D, RFX6, B4GALT7, ABCC2, DNAJB13, DSP, CHCHD10, ROBO3, AMACR, SLC2A9, CEP57, DLX3, SLC4A1, POU3F3, GATA6, SLC25A15, CTSA, TRMT5, MIPEP, ATIC, DCTN1, CHRNB1, PCDH19, COL7A1, MERTK, FOXRED1, ABCA4, DPAGT1, CDH15, C2CD3, RUNX2, CHRNB2, TDO2, KISS1R, KCNJ1, TYR, SAMD9, LRP5, COL3A1, COASY, DNAAF2, GFI1B, RASA1, FLNC, LIPA, BRCA1, HERC2, CLCN7, MCCC2, ERF, CARMIL2, RPS10-NUDT3, MCM2, FHL1, RAD54L, GABBR2, KNL1, SMC1A, CLCNKB, TMC6, PPP2R1A, SLC34A1, CLCN5, LARP7, PNPLA6, WDR26, MYO9A, CACNA1C, SCN2B, CWF19L1, GBA2, MPZ, S1PR2, MYO5A, NLRC4, CNTNAP1, MSH6, PIEZO2, GCNT2, TUBA4A, ATL3, OPA3, IRF7, MYOT, AFF2, RSPH4A, TGFB3, SACS, SLC33A1, EPAS1, GRIN2D, CRLF1, COCH, ARSA, POLR1C, REEP1, SLC39A13, MLH1, GHR, OTOF, PRRT2, PLOD2, ITPR1, EIF2B3, L1CAM, FIG4, PEX2, KRT17, DNAH1, PEPD, DMD, RXYLT1, PCCA, SMO, MATR3, TUBGCP4, WNK1, CUBN, AIPL1, COL6A3, NFKB2, HCN1, SLC26A3, UMOD, CAMK2A, SLC26A4, MMACHC, WDR62, AASS, FZD4, MYH3, SZT2, GAD1, TRAF3IP2, VPS13C, PGAP2, TGFBR1, SFTPB, COL12A1, ACP5, CRYBB2, SUFU, DDOST, CSPP1, CC2D1A, ERBB2, OPTN, AIFM1, GABRA2, FUS, ALB, NUS1, FKBP10, TCF12, DNMT3A, NDUFA13, COL6A2, SGSH, RPS19, PCNT, JAM3, SYN3, GP1BB, CTNNA3, PYCR1, PRPF3, FGF14, NDUFB11, ADAMTS18, ENPP1, MYT1L, ACTN2, PTPN11, ALG3, SALL2, DYNC1H1, ARMC9, CDH3, LAMA5, PLOD3, PIGT, SHANK3, CD40, CRYGB, GCM2, FLT4, PROC, MLYCD, KRT2, PIBF1, RNF216, UPF3B, DHODH, CEP83, LAMA4, ESCO2, KANK2, NR2F1, ITPA, RAB3GAP2, LEMD3, MYO1E, ACADM, GRM6, VARS1, DDR2, SLC38A8, PNKP, SEPSECS, SOD1, AK2, LHX3, BLTP1, FIGLA, NPC1, EDC3, CHN1, TPM3, PAX6, COL27A1, SIK1, PHIP, CEP164, EMC1, ASL, LRP2, SCN5A, ATP7B, TGM1, THBD, MYO5B, GPX4, EBF3, COL2A1, COL4A3, IARS1, PCCB, LMF1, RECQL4, PAFAH1B1, EHMT1, EARS2, ROR2, PDE6B, CNOT3, POLR3A, MTHFD1, NGLY1, CHD3, TRIM37, WRAP53, CDT1, CHMP2B, NHS, PRX, IL17RC, COL4A1, TBCK, SH3TC2, COQ8A, RNASEH2C, ACSL4, IQSEC2, PSAP, PPP1R15B, FLVCR2, RAX, LHB, STAG1, IREB2, DHX30, PEX10, CFHR5, CFAP53, ATP13A2, ANKLE2, ADGRV1, USH1C, ITPR2, ATR, COL9A2, CNTN2, GCH1, DDX3X, DMP1, TRPM1, EYA4, OXCT1, HMGA2, BMS1, IL10RA, AIRE, OTX2, MSRB3, NNT, SLC17A5, EPG5, LRRK1, MYPN, KRAS, IGF2, KCNJ2, FOXE3, CCN6, CASK, NT5E, ABCB11, TUBB2B, PKHD1, KCNH5, GABRG2, SIX3, CCDC8, TTC7A, MAPT, MTRR, JAG1, SLC52A3, CHAT, KYNU, WFS1, KRT3, SLX4, TPM1, VPS13D, DDX6, ANKH, CCDC88A, EDA, AMPD2, ZC3H14, TMC8, NOTCH1, HCN4, PIGG, SELENON, SPTA1, PHKA1, DPM1, GLB1, PCSK9, FAM20A, ADAMTSL4, KRT83, SLC24A4, VPS53, NLRP3, WDR19, TRMU, TUBA1A, SOX18, RUBCN, IL17RA, COG4, ERCC5, TBX3, POLR1A, SMARCB1, LOXHD1, PNPLA2, VCP, RHO, EYA1, TKT, MTTP, PPP2CA, TFG, CHD4, SLC29A3, PAX3, PTCH1, TRAIP, TSC2, KLHL41, HNRNPU, RIPOR2, ARID2, NBEAL2, BMP4, SCN11A, TSHR, CEP41, SLC34A3, SLC37A4, GALE, RP1L1, C8B, GP6, NOD2, TMEM43, BRWD3, NECTIN1, TEX15, FH, GTPBP3, FSIP2, NBAS, USP9X, COL13A1, PRDM16, EIF2AK4, MPDU1, TRRAP, NTF4, IFIH1, MAGEL2, FBXO38, NAXE, MYH9, LFNG, AHI1, KRT12, THRA, IFT54, HEXB, HPGD, SIX6, OSTM1, DNAI2, DDC, CACNA1F, INF2, HSD17B4, ESR2, SIGMAR1, SHH, CHRDL1, BLM, FGF20, BSND, PUS1, DOCK8, LTBP3, RINT1, SRP54, NR2F2, BAP1, ARSB, ZP3, BSCL2, PLCG2, DSG1, L2HGDH, UBE2A, NDUFS3, SCARB2, NAA10, MEGF8, RAF1, F9, RTTN, KMT2C, GRIK2, KAT6B, ADGRG6, ZCCHC8, SDHA, SYNGAP1, LZTR1, FAH, FGG, OGG1, IRX5, OCA2, ZAP70, CACNA1E, LITAF, EHHADH, SMPD1, SPRED1, PRPS1, CFTR, LTBP2, PRPF4, MYL2, KLC2, SPAG1, SEC63, AR, GRIN1, FBN1, MCOLN1, TNNT1, PAX2, KCNB1, MED25, EXOC6B, TYK2, CYP7B1, EP300, PBX1, SALL4, OCRL, ELP1, FRRS1L, RAX2, AP3D1, POLR3B, EPM2A, TRPV4, ARHGAP29, BLK, BCOR, ANTXR2, USP45, KIAA0753, TG, ATF6, VPS35, PLEKHG2, POC1A, PCYT1A, FITM2, CTU2, KIF1B, EEF1A2, HERC1, MATN3, KLHL3, NIPAL4, SAMD9L, COQ6, ASXL3, HNRNPDL, HUWE1, CAD, MCPH1, CTNS, CCNO, CYP17A1, UQCC3, SLC10A7, ACAT1, SALL1, MYO18B, DSE, IFNGR2, SDHC, SUMF1, LIAS, PRMT7, COL25A1, CTNNB1, MED13, ABCA5, TMEM237, VHL, CRPPA, ABCG8, SKIC3, HSPB1, KLF1, TUBB, ZNF408, MMP13, TRIP11, ATP1A2, NYX, MTMR2, PKD1L1, TBK1, RPGRIP1, UROC1, FGF3, PDHX, SMAD3, CRB2, INTS1, CACNA1A, NCAPG2, CRADD, CACNA2D2, WDR45, DPH1, GALK1, LEMD2, PRKCG, COA7, SLC16A1, CYP21A2, ALG1, SLC7A14, CTSF, NOTCH3, SACK1H, PLCE1, CSNK2B, BUB1, LRP1, GATA4, ALG9, HSD17B10, DNAH7, PKP2, IFT27, CEP104, LRIG2, FANCC, ARX, SPECC1L, IGF2R, SLC1A2, HCFC1, FARS2, LMX1B, KCNMA1, PRDM8, B9D2, H1-4, PIGA, TNNT2, SLCO2A1, ITGA2B, DYNC2LI1, ERCC4, FRMD7, SPINK5, KCNK3, APRT, LMNA, AQP2, NDUFA9, BIVM-ERCC5, TAP1, PMM2, TTN, MEFV, MSH3, ACTG2, ALOXE3, BTD, SETD5, ADD3, TBX22, BMP2, CDKL5, COL18A1, SCYL1, BEST1, NOTCH2, ABRAXAS1, MPDZ, SPRY4, TRIP12, YY1, KLHL7, DNM1, IYD, DICER1, ANXA11, SPTB, WDR81, COPA, NEXMIF, PHF8, TUBB2A, RORA, GGCX, SLC7A9, EVC2, CD4, PROP1, MED23, TFR2, IFT52, INPPL1, MYH8, NUP93, RP2, POU4F3, TRAPPC11, CLCN1, ACO2, MYC, DNAAF1, TDRD7, CABP4, PRSS23, ZNF148, SDHB, POLH, CEP19, ELP2, CYP27A1, TSC1, DOCK3, MOGS, ADCY10, PHKG2, FGFR3, HR, PRKDC, TMPRSS3, GM2A, HIVEP1, COX10, GHRHR, DMXL2, KIF4A, ATP2A1, NEDD4L, IL21R, CARS2, GANAB, SPINK1, A2ML1, TRIO, GNAO1, AMPD1, CR2, CTLA4, BBS12, HOXD10, AP4E1, FCSK, TOPORS, ARL6, LMOD3, DUOX2, COMP, DSG2, CCDC88C, ASNS, BRCA2, RPE65, MAK, CNTN1, PXDN, MLC1, LAMA2, ABHD5, TFRC, SCAPER, APP, HNF4A, CDKN2A, PCSK1, RYR1, PIKFYVE, EPCAM, MC2R, KCNQ1, ACVR2B, IKBKB, CORIN, B3GAT3, SOHLH1, ALOX12B, CNKSR2, SLC20A2, GCDH, PSEN1, GPAA1, NSDHL, USP8, GPR143, ABCA3, ECM1, SLC26A2, AGRN, EFHC1, TAF1, ALG12, GLIS2, SUGCT, BCL11A, RAC1, COL4A6, BBS7, ALKBH8, WNK4, DNAAF4, ETFDH, RIGI, SUOX, CHD1L, ACTA1, B4GALNT1, TAF4B, RB1, CPLANE1, BMPR1B, SLC2A10, FTSJ1, NIN, FBXO11, COL5A2, SCN9A, EZH2, COL6A1, DNM1L, GJB1, DYNC2H1, POLE, PIEZO1, TRDN, SEMA3E, PTF1A, ZBTB24, ATP6V1A, ROBO2, SCN10A, SLC27A4, OTC, CNGA3, DGKE, ADCY5, CHRNA1, IL12RB1, KIF14, DCN, ARSL, EGFR, MYBPC3, DSC2, GNB1, NTRK1, CRX, TMC1, HSPD1, CCDC40, PTCHD1, EPS8, AFF3, TCTN2, HNF1A, ANAPC1, CARD9, SLC12A1, SMARCAD1, IL1RAPL1, HSPB8, PER3, LYZ, DRC4, TRIP4, CCDC22, CDAN1, VLDLR, CASR, ACADS, MSH2, IBA57, ACE, CDK8, STT3B, ELANE, SNRNP200, SPTBN4, TRHR, BCAM, PGM1, POR, TNFRSF11A, PARN, EIF2B4, CIC, AEBP1, CTCF, PHEX, KCNC3, CENPF, MAPK1, PGK1, DDX11, FEZF1, WASHC4, IHH, ACTB, RPGR, PKP1, SEPTIN9, RUNX1, IDS, KREMEN1, NALCN, MYO15A, AP3B1, HGSNAT
